Gene lists read by software from the paper's tables and supplementary files (Rummagene). Names were converted to human gene symbols, whatever the organism studied; row order is not kept.

Genes (36): IL2RA, SLC25A51, RMC1, LRRC4, DNAJB8, SLC25A29, PBX1, TGM1, ARHGAP27, TACC2, MRPL23, DNAAF5, DLL1, TBCD, FGFR1, CMIP, CMTM2, NFATC1, LOC102723475, SIPA1, ADAT3, ACR, NBPF1, ARAP1, CIDEA, UBAC1, C1orf174, PXN, MN1, GSE1, TTLL10, MLLT1, OPLAH, CARNS1, SHISAL1, WNT7B
Column: nihpp-2023.12.16.571594v1.nxml--Gene
Caption: the interaction (Fig. 6A). The algorithm identified 37 ‘significant’ sites (p<0.05) (Fig. 6B and **Table 3**)  Top sites contributing to the impact scoreGSE1UBAC1C18orf8ARAP1SIPA1MLLT1MRPL23TBCDDNAJB8DNAAF5ARHGAP27CMIPCIDEALRRC4TGM1SLC25A29OPLAHADAT3TTLL10NFATC1DLL1FGFR1IL2RATACC2CARNS1KIAA1644MN1WNT7BPBX1C1orf174KCNE1BSLC25A51CMTM2PXNNBPF1ACR

Paper: PMC10769190
